Gene lists read by software from the paper's tables and supplementary files (Rummagene). Names were converted to human gene symbols, whatever the organism studied; row order is not kept.

Genes (14): ALDH7A1, ECHS1, ACAT2, HADHA, ACOX1, ALDH1B1, ACAT1, ADH5, ACAA2, HADH, ALDH9A1, ACADS, ALDH2, ACADL
Column: JCTH-11-284-s001.docx-0-Gene_name
Caption: results of proteome changes obtained from lipid-loaded hepatocytes in cell culture are shown in **Supplementary Table 1**  Dysregulated proteins in the HEP-G2 hepatocyte cells induced by hyperlipidemic serum  Click here for additional data file

Genes (13): ENO2, ALDH7A1, ALDH2, PGAM1, ALDH1B1, PDHA1, PFKP, HK3, ALDH9A1, PKM, ADH5, AKR1A1, GPI
Column: JCTH-11-284-s001.docx-1-Gene_name

Genes (18): UQCRC1, UQCRB, NDUFA13, NDUFB4, NDUFA7, UQCRH, NDUFB8, CYCS, BAX, COX6A1, UQCRC2, COX6C, NDUFB10, COX5B, UQCRFS1, MT-CO2, COX4I1, NDUFV1
Column: JCTH-11-284-s001.docx-2-Gene_name

Paper: PMC9817060
